Gene lists read by software from the paper's tables and supplementary files (Rummagene). Names were converted to human gene symbols, whatever the organism studied; row order is not kept.

Genes (12): MC4R, IRS1, IGF1, TMEM163, MSMO1, ARL15, GCKR, KLF14, TCF7L2, FTO, TCERG1L, NAT2
Column: fendo-10-00342.nxml--Nearby_gene
Caption: type 2 DM, that could represent the final effect of IR, are listed in **Table 3**  Main gene variants associated to insulin resistancePPARγKLF14IRS1GCKRFTOTCF7L2NAT2TMEM163IGF1MC4RSC4MOLTCERG1LARL15

Paper: PMC6558106
